Paper: PMC10296208
Gene lists read by software from the paper's tables and supplementary files (Rummagene). Names were converted to human gene symbols, whatever the organism studied; row order is not kept.

Column: biomedicines-11-01637.pdf-1-Gene_Name
Genes (6): VEGFA, IL6, STIM2, STIM1, PTGS2, GAPDH
